Source: Rummagene, which extracts columns of genes from supplementary tables. Genes are given as human symbols even where the study used another organism, and not in the table's order.

Genes (6): CLEC12A, ASGR1, FCER2, KLRG1, CD209, CD72
Column: v1.xml-Table_1-Name

Paper: PMC1997429
